Paper: PMC8131589
Gene lists read by software from the paper's tables and supplementary files (Rummagene). Names were converted to human gene symbols, whatever the organism studied; row order is not kept.

Column: 41598_2021_89829_MOESM3_ESM.xlsx-Table_S4-Unnamed_2
Caption: we obtained 2052 proteins, including 1937 antler protein and 1044 costal cartilage proteins (Table **S1**)  Supplementary Tables
Genes (718): RAB7A, ANXA5, PDHB, C1QTNF3, COL18A1, ATP5PB, LAMC1, RPN1, PLG, NDRG1, MATR3, PRDX2, CTSD, BTBD9, IGLL5, ATP5PD, USO1, CTSC, DDX1, EMILIN1, PARP1, CSRP1, RPL18A, HSPA4, PRELP, DES, RPL5, ALDH18A1, PRKCSH, GALM, EPRS1, PGLYRP1, SLC25A6, SPARC, CYP2U1, CYB5A, RTCB, RPL28, ATIC, TPM3, RTN3, BASP1, AFP, OLFML3, GSTM1, CALR, GUSB, RPS2, PKP1, APOD, RAB18, PPT1, CS, KLC2, STRAP, EPB41L2, PGRMC2, PSMA2, GFPT1, SUCLG1, ALDH9A1, OTUB1, PSMD13, RAD23B, SH3PXD2B, HSPD1, ATL3, ILF2, UGDH, KPNB1, YWHAQ, SCPEP1, RPL32, DDAH2, TMEM43, MOGAT3, TPT1, DSC1, ACTN4, VIM, FSCN1, SDHA, RPL13, NNT, PLOD1, VCL, VAT1, UBA52, PAFAH1B2, FERMT2, OLA1, CNN3, ILF3, AIMP2, MYH10, ANXA8, NUCB1, COPB1, MMP13, PSME2, MMP2, ELOB, FABP5, DPP7, FTL, HP, FLNC, RSL1D1, SOD2, CKB, PSMC4, RPL7, CNN2, STT3A, HSPA8, FKBP9, SRPX, DDX5, TMED10, LTF, ATP6V1A, PFKL, PGK1, FMOD, ITIH4, ATP5PO, ACSL1, CAP1, CMPK1, SUGT1, JUP, SLC25A5, ABCC4, AHCY, RUNDC1, YWHAZ, IFIH1, SEC61A1, COL12A1, PGM3, MGLL, HNRNPU, AHNAK2, SSR1, PABPC1, RPSA, EIF2S3, FGG, PAPSS2, GLB1, EEF1A1, ANXA2, TNC, F2, CDH13, CCT8, NPAS2, FETUB, JCHAIN, KNG1, PCOLCE, COL6A5, S100A4, NID2, F9, HSPA2, CFH, SRI, RPS15, C2, SLC3A2, NES, ALPL, A2M, NANS, SERPINH1, MRC2, ANXA6, RPN2, ALDH2, PCNA, IDH2, PCBP1, RPS17, SH3GL1, YWHAB, PSMD2, MYO1D, LUM, CAPN2, ARL6IP1, SND1, C8A, CTSH, NT5E, NAGA, PSMC6, CRAT, MCAM, PAFAH1B3, FKBP1A, ATP6V1B2, HBB, PRKDC, CCT3, CBR1, HNRNPA1, PRDX1, ITIH1, TLN1, SRSF1, HSD17B10, CCT7, CCT6A, OAS2, DARS1, HNRNPH1, H1-4, APMAP, DSTN, ACSF2, COL6A3, COXFA4, C3, EBP, SEMA4A, COL6A2, H1-0, FBLN5, PFKFB2, MYOF, FTH1, CLTC, LRP1, AGBL3, CTSA, ACAT2, SLC25A3, PYGL, GPNMB, ASAH1, SNX5, SHMT2, CAPRIN1, DCN, RPL35A, PPIC, SERPINB4, A1BG, APOH, FAR2, MVP, TMEM263, SPON1, RPL18, CNDP2, AIMP1, AARS1, QDPR, TKT, ACTR3, SPTAN1, EIF3B, VCP, RPS10, VDAC1, DMKN, YBX1, ERP44, TGM3, GANAB, ATP2B4, TXNL1, CAPG, NME2, GORASP2, CAT, RPL7A, AKR1A1, OSTF1, RPL6, LMAN1, ADH5, IKBIP, SCN2A, SERPINA7, FDPS, P4HB, LASP1, CCT5, CLIC4, S100A2, NONO, PRDX5, PARK7, ESYT1, ARHGDIA, EPPK1, RPS5, NACA, PTMA, ANXA1, GSDMA, COL11A1, COPB2, PLOD2, DBN1, RPS21, TMEM119, POSTN, ALDH3A2, SSB, PLS3, LDHA, ACO2, DSP, RPLP0, MYO1B, FLNB, SURF4, DDX17, HSP90AA1, FAAH, TPM1, PDLIM1, LOX, GPX7, TUFM, PDLIM5, DDX39B, KRT81, NPEPPS, LAMA4, MIF, TXNDC5, RPS25, HEXB, VASP, C1S, H1-10, TAGLN2, CTHRC1, RPL3, RPS24, EEF2, RPL4, GDI1, AEBP1, PRPF19, BTF3, CRELD2, ARF4, PKM, PLAA, HSPG2, YWHAE, RBP4, ACAN, NIBAN1, FARSA, PROCR, FH, UCHL1, CLTB, RAB14, CD109, DNAJA1, ERP29, HNRNPA0, PGM2, PLS1, HSD17B4, LAMB1, MASP2, P3H3, MAP4, SERPINB1, AGPS, PRPF8, ATP5F1A, NARS1, STIP1, ME1, THBS2, ALB, PYCR1, CP, DHX9, FARSB, MAPRE1, ENO1, PLIN2, TARS1, C4BPA, COPG1, CCT2, SCARB2, HINT1, SLC25A20, COL5A1, FLNA, FN1, HSPE1, PSMC3, RPL27A, H1-5, LDHB, MDH2, PDIA3, HSD17B12, PON1, KRT2, DSC3, FKBP10, SH3BGRL, GAS2L1, PPIB, EXOSC7, ECI2, DDX31, CORO1C, TUBA1C, ITIH2, RPS3, PLIN3, HAPLN1, ALDOA, PLBD2, C8B, CAD, FBLN1, EIF3E, KRT10, OAT, P4HA1, COPE, AHNAK, MLEC, CST6, THBS1, COL7A1, CAPZA2, FGB, H2AC11, EHD2, IGF2R, AP2A2, ADK, FAM3C, FGA, IFI30, S100A7, TCP1, KRT71, APOA1, SYPL1, CFB, IMPA1, TRAP1, IQGAP1, ACTN1, GOT2, ARL1, CCT4, G3BP1, ARNT, HNRNPL, NDUFS1, SEPTIN9, SERPINF2, PTGFRN, BGN, IFIT5, RAB10, MYH11, TUBB6, LPP, RPL14, C5, WDR1, POR, GNAI2, HSP90B1, NPM1, ECM2, ANPEP, PSMD3, COL5A2, PSME1, FKBP3, SEC31A, HYOU1, GPC1, UBAP2L, C1QBP, ACLY, PGD, PDIA4, CLU, UBA1, ANP32A, CCDC80, PTBP1, FKBP7, WARS1, SERPINB3, HEXA, WWC1, GC, RPL34, CAV1, RPL9, PGLS, ADIPOQ, COMP, SELENBP1, PON2, IGFALS, PDIA5, TGM2, NUCB2, COTL1, HADHA, TMED7, VDAC2, DDX3X, P3H1, LAMP1, ANXA4, GARS1, SERPINB6, COLEC12, MYO1C, HNRNPM, TAGLN, AKR1B1, SF3A1, HRG, DSG1, PRRC1, CD276, MXRA5, NID1, PGAM1, GSN, CRTAP, OGN, SEC24D, EIF3F, STOM, LGALS3, TCHH, S100A12, AGT, HNRNPK, PRDX6, DDOST, OLFML1, SEC23A, S100A8, COL11A2, MATN2, HSPA5, C4A, VTN, IARS1, UBE2N, EZR, ARPC1B, HNRNPUL2, CD81, CYCS, ASPH, KARS1, TPI1, AHSA1, CD5L, FRAS1, RPL12, MACROH2A1, GPI, IKZF4, ATP2A2, CD44, ECM1, CDC37, PPA2, DNM2, LAMB2, PGM1, TF, LRG1, HPX, AMBP, FABP4, FA2H, CKAP4, DBI, RAB5C, SERPINB5, AADACL2, PDCD6IP, MFGE8, S100A14, ATP5F1B, TMED9, SERPINA6, SERPINC1, RPL10, PLIN4, TTR, CAPZA1, RNASET2, LMNB1, LAP3, MSN, GLRX, GDI2, QSOX1, SRSF2, DPYSL3, LGALS1, PHGDH, PSAP, ATP1A1, RPLP2, DCTN2, APEX1, LAMP2, SF3A3, EEF1D, TUT1, CAPN1, CSPG4, SUPV3L1, HSPA9, AP2M1, COLGALT1, RCN3, CANX, TPPP3, IDH1, ACAA1, SH3BGRL3, UGP2, CORO1A, PALLD, HSP90AB1, ACAA2, COL2A1, OGDH, MYH9, G6PD, EIF5, RPL22, ARL6IP5, AP2B1, AHSG, COL14A1, KRT26, DLD, TPP1, PPA1, P4HA2, EIF4G1, TGFBI, ST13, COX4I1, SFN, SFPQ, CAST, FUS, RBM14, ASPRV1, KRT79, ANP32B, SEC13, DMRTC2, KRT15, ORM1, SWAP70, RPS3A, SYNCRIP, COPA, CD9, VCAN, EIF3A, SAMHD1, RPL36, APOA4, CA2, SERPINF1, CAND1, RNH1, THBS3, LGMN, EIF5B, COL3A1, GLUD1, CYC1, PHLDB1, FASN, CYB5R3, CTSB, DPEP1, DCLK1, MARCKS, ACO1, DPYSL2, PPP2R1A, BLVRB, COL1A1, KRT5, MRPL24, EEF1B2, ITGB1, LRRC59, RAB21
